Paper: PMC4683621
Gene lists read by software from the paper's tables and supplementary files (Rummagene). Names were converted to human gene symbols, whatever the organism studied; row order is not kept.

Column: srep18375.nxml--Gene
Caption: or highly enriched with the catalytically inactive variant HsCLPPTRAP-TAG (termed HsCLPPTRAP-TAG-specific, Fig. 2d and **Table 2**)  Proteins identified as potential CLPXP substratesATAD1CLPXOGDHCPS1PDHXDLSTPDHA1AMTDLDPDHBIVDHMGCLNDUFS1NDUFV1PDSS1bio2HNRNPA2B1GLRX5GFM1ymr31
Genes (18): AMT ATAD1 CLPX CPS1 DLD DLST GFM1 GLRX5 HMGCL HNRNPA2B1 IVD NDUFS1 NDUFV1 OGDH PDHA1 PDHB PDHX PDSS1
